Source: Rummagene, which extracts columns of genes from supplementary tables. Genes are given as human symbols even where the study used another organism, and not in the table's order.

Genes (1711): A2M AASS ABAT ABCA2 ABCA9 ABCB10 ABCC3 ABCD3 ABCD4 ABCE1 ABCG1 ABHD17B ABHD3 ABHD4 ABHD5 ABLIM1 ABLIM2 ABRACL ABTB2 ACAA2 ACAD11 ACADL ACADM ACBD5 ACKR3 ACOT1 ACOT11 ACOX1 ACSBG1 ACSF2 ACSL1 ACSL3 ACSL5 ACSL6 ACSS2 ACTA2 ADAM17 ADAM9 ADAMTS1 ADAMTS4 ADAMTS9 ADCY5 ADCYAP1R1 ADD3 ADGRA1 ADGRE1 ADGRE5 ADGRG1 ADGRG6 ADHFE1 ADI1 ADIPOR1 ADK ADM ADO ADORA2A ADORA2B AFF1 AGBL2 AGL AGO3 AGPAT3 AGPAT4 AGPAT5 AGT AGTRAP AIF1L AIFM3 AIRIM AJUBA AK4 AKAP7 AKIRIN1 AKNA AKR1B15 AKT2 ALAS2 ALCAM ALDH1A1 ALDH1A3 ALDH1L1 ALDH2 ALDH3A2 ALDH5A1 ALDH6A1 ALOX5 ALPL ALS2CL ALX4 AMPD2 AMPD3 AMT ANGPT1 ANGPTL4 ANK3 ANKIB1 ANKRD13A ANKRD40 ANLN ANO1 ANO4 ANPEP ANTXR1 ANXA4 AP3M1 APBB1IP APLN APLP1 APOBEC1 APOBEC3B APOE APOLD1 AQP1 AQP4 ARB2A ARFIP1 ARHGAP11A ARHGAP23 ARHGAP29 ARHGAP45 ARHGEF10 ARHGEF19 ARHGEF6 ARL2BP ARL5A ARLN ARPC1B ARSB ARSG ARX ASAP3 ASL ASPA ASPG ASPM ASRGL1 ATAT1 ATF5 ATF7IP ATG3 ATG4A ATP10B ATP13A4 ATP1A2 ATP6V0A2 ATP8A1 AURKA AURKB AXIN2 AXL B3GALT5 BAALC BACE2 BAMBI BAZ1A BCAN BCAR1 BCAS1 BCHE BCL6B BCO2 BDH2 BDNF BET1 BFSP1 BGN BHLHE40 BID BKGD BLOC1S1 BMP4 BMP7 BNIP5 BOC BPGM BPNT1 BTBD17 BTG1 BUB1B C17orf58 C1QA C1QC C1QL1 C1QTNF1 C1QTNF5 C1R C1orf198 C22orf23 C2orf69 C2orf72 C3AR1 C3orf18 C4B C4orf33 C5orf63 CA12 CA2 CA5B CA8 CACNG5 CADM1 CADM4 CANX CAPN2 CAPN6 CARD19 CARD9 CARHSP1 CARMIL1 CARNS1 CASKIN2 CASP7 CASP9 CASR CAT CAV1 CAV2 CBFA2T3 CCDC13 CCDC190 CCDC34 CCDC47 CCDC80 CCDC88C CCDC9 CCER2 CCNA2 CCND1 CCND2 CCNYL1 CCP110 CCR5 CD1D CD300A CD33 CD4 CD47 CD68 CD81 CD9 CDC20 CDC25B CDC42EP2 CDC42SE1 CDCA3 CDCA7 CDCA7L CDH19 CDH20 CDHR1 CDK1 CDK18 CDK5RAP2 CDK6 CDKN1A CDO1 CDR2 CDT1 CDV3 CEBPD CELSR1 CEMIP CEMIP2 CENPA CENPE CENPF CEP164 CERS2 CFAP100 CFAP20 CFAP418 CHADL CHAF1B CHCHD3 CHMP1B CHMP5 CHN2 CHPT1 CHST3 CILK1 CIP2A CIRBP CKAP2L CLASP2 CLDN10 CLDN11 CLDN14 CLDN25 CLDND1 CLGN CLIC1 CLIC4 CLMN CLPTM1 CLU CMTM5 CMTM6 CNKSR3 CNN2 CNN3 CNP CNTFR COL11A2 COL13A1 COL15A1 COL18A1 COL19A1 COL1A2 COL20A1 COL23A1 COL27A1 COL28A1 COL3A1 COL4A1 COL4A2 COL4A4 COL4A5 COL4A6 COL5A2 COL5A3 COL6A2 COL6A3 COL7A1 COL9A1 COL9A3 COLEC12 COMMD6 COPZ2 CORIN CORT COTL1 CP CPED1 CPLX1 CPM CPNE8 CPOX CRIP2 CRKL CRLF3 CROT CRY1 CRYAB CRYBB1 CRYBG1 CSDC2 CSF1 CSF1R CSRP1 CST3 CTBP2 CTDSP2 CTNNA1 CTNNAL1 CTPS1 CTSC CTSF CTSK CTSO CTSZ CX3CR1 CXCR4 CYB5D2 CYBA CYBRD1 CYFIP1 CYP1B1 CYP20A1 CYP26B1 CYP2J2 CYP39A1 CYP4F12 CYP51A1 CYP7B1 CYTH3 CYTH4 DAG1 DARS1 DAZAP2 DAZL DBNDD2 DBT DBX2 DCHS1 DCLK2 DCX DDAH1 DDAH2 DDO DDR1 DDR2 DECR2 DEGS1 DENND10 DENND11 DENND2A DENND5A DEPDC1B DERA DESI1 DGKB DHRS4 DIO3 DIP2A DISP3 DKK3 DLX1 DLX2 DMPK DNAAF9 DNAH5 DNAI1 DNAJC24 DNAJC3 DNM2 DOC2B DOCK1 DOCK10 DOCK2 DPY19L3 DRAM2 DTX3L DUSP15 DUSP19 DUSP5 DUSP6 DUSP8 DYNC1I1 DYNLT3 E2F5 EBI3 ECHDC1 ECI1 ECT2 EDARADD EDN3 EDNRB EEF2K EEIG1 EFCAB14 EFEMP2 EFHD1 EFNB3 EGFL6 EGLN3 EHD1 EIF4EBP1 ELFN2 ELK3 ELOVL1 ELOVL2 ELOVL5 ELOVL6 ELOVL7 ELP4 EMC1 EMC3 EMC7 EMILIN1 EML1 EMP1 EMP2 EMP3 ENC1 ENGASE ENO1 ENOPH1 ENPP1 ENPP4 ENPP6 ENTPD1 ENTPD2 ENTPD5 EOMES EPAS1 EPB41L2 EPB41L4A EPB41L5 EPHB1 EPHX2 EPN2 EPS8 EPYC ERBB2 ERBB3 ERBIN ERMN ERMP1 ESPL1 ETFRF1 ETNK2 ETV4 ETV5 EVA1A EXOC3L4 FA2H FAABTP FABP5 FABP7 FADS1 FADS2 FAM107B FAM111A FAM13C FAM151A FAM181A FAM222A FAM227B FAM228B FAM234A FAM43A FBLN2 FBLN5 FBN2 FBXO7 FBXO8 FCER1G FCGR2A FCGR2B FCGRT FDFT1 FERMT2 FERMT3 FGD2 FGFR1 FGFR3 FILIP1L FJX1 FKBP10 FKBP15 FKBP9 FLRT1 FMN1 FMNL2 FMNL3 FMO5 FNDC10 FNTA FNTB FOLH1 FOSL2 FOXC1 FOXM1 FREM1 FRK FRMD4A FRMD7 FRMD8 FRMPD1 FRZB FUBP3 FYB1 FYN FZD1 FZD2 FZD7 GAB1 GABBR1 GABRA2 GABRG1 GADL1 GAL3ST1 GALC GALNT13 GALNT16 GALNT6 GAMT GAREM2 GAS1 GAS2L3 GATM GBP6 GBP7 GCNT4 GDF10 GDPD2 GFAP GGH GGTA1 GIPR GJA1 GJB1 GJB2 GJB6 GJC2 GLDC GLI1 GLI3 GLTP GLUD1 GM2A GMFB GNA12 GNA13 GNAL GNG12 GNG5 GNG7 GNPTAB GOLGA7 GOLIM4 GOLM1 GOLM2 GPAM GPATCH2 GPC5 GPI GPLD1 GPM6B GPNMB GPR137C GPR155 GPR17 GPR34 GPR37 GPR62 GPR88 GPRC5B GPT GPT2 GRAMD2B GRAMD4 GRB14 GREB1 GRHPR GRID2 GRIN2C GRIP2 GRM2 GRN GSAP GSN GSPT1 GSTM3 GSTM5 GSTT1 GSTT2B GSTZ1 GTSE1 GYG1 GYPC H1-0 H3C3 HACD2 HACD3 HACL1 HADH HADHA HADHB HAPLN1 HAPLN2 HAUS2 HAUS4 HBB HBEGF HCLS1 HDHD2 HEATR5A HEPACAM HES1 HES5 HEYL HFE HGF HHIP HIBADH HIBCH HIC1 HIF3A HIP1R HIPK2 HK3 HMGB3 HMGCLL1 HMGCS1 HMGN1 HMGN2 HMMR HNRNPA0 HOOK3 HOPX HPGD HPGDS HPS5 HPSE HRK HS3ST3B1 HSD11B1 HSD17B12 HSD17B4 HSDL2 HSPA2 HSPA5 HSPA8 HSPB3 HSPB6 HTR4 HTRA1 HTRA3 HUNK HUS1 ICA1 ID1 ID3 IDE IDH1 IDH2 IER2 IER3 IFI30 IFI35 IFITM2 IFITM3 IFT46 IGF1 IGF1R IGF2BP2 IGFBP2 IGFBP3 IGFBP4 IGFBPL1 IGSF1 IGSF9B IL10RB IL11RA IL17D IL17RD IL18 IL1RAP IL33 IL4R IL6R IL6ST INAVA INPP5K INPPL1 INSC INSIG1 IPMK IQGAP1 IRAK2 IRF1 IRF2BP2 IRF6 IRF8 ISCA2 ISLR ITGA7 ITGA8 ITGB1 ITGB5 ITGB8 ITIH3 ITIH5 ITM2A ITM2C ITPKB ITPR2 ITPR3 IVD JAM2 JAM3 JOSD2 JPT2 JUN KANK1 KAZN KCNC1 KCNE5 KCNJ2 KCNK6 KCNN3 KCP KCTD21 KCTD4 KCTD5 KDELR3 KIAA0040 KIAA0930 KIAA1191 KIAA1549 KIAA1958 KIF14 KIF17 KIF18B KIF19 KIF1C KIF20B KIF22 KIF5B KIFC1 KIRREL1 KIRREL2 KLF15 KLHL2 KLHL25 KLHL4 KLHL5 KMT5A KNDC1 KNTC1 KRCC1 KREMEN1 KRTAP11-1 KTN1 LAMA1 LAMA4 LAMB1 LAMC1 LAMC2 LAMC3 LAMP1 LAP3 LASP1 LCORL LDAF1 LDAH LDHA LDHB LDLRAP1 LEPR LEPROT LFNG LGALS1 LGI3 LGI4 LGR5 LGR6 LHFPL2 LHX2 LIMA1 LIMS1 LIMS2 LIN7A LIX1 LLGL1 LMF1 LMNB1 LMTK1 LMX1A LONRF3 LOXL2 LPAR1 LPAR4 LPIN1 LPO LRATD2 LRIG1 LRP2BP LRP4 LRP5 LRRC10B LRRC2 LRRC42 LRRC57 LRRK1 LRRN1 LRRTM3 LSS LTBP3 LTBR LTC4S LUM LUZP2 LYL1 LYN MACF1 MAF MAFB MAG MAGT1 MAL MAN1A1 MANEA MAP3K1 MAP4K4 MAP6D1 MAP7 MAPRE1 MATN4 MBP MCAM MCM2 MCM3 MCM5 MCM7 MCUR1 MDFIC MDK ME1 ME2 MECR MED22 MEF2C MEGF6 MEIS1 MELK MEOX1 METRN METTL9 MFAP3L MFGE8 MFRP MFSD2A MGLL MGP MICAL1 MICALL1 MID1IP1 MIF4GD MINAR1 MIP MISO1 MITF MKI67 MKX MLC1 MLF2 MMD2 MMGT1 MOB1A MOB3B MOBP MOG MOSPD2 MPDZ MPZL1 MR1 MRC1 MRC2 MROH1 MS4A15 MSRB1 MSRB2 MT1X MT2A MTCL2 MTHFD1 MTMR10 MTMR11 MTREX MXI1 MXRA8 MYBPC1 MYCL MYH1 MYH11 MYH14 MYH7 MYL4 MYLIP MYO10 MYO16 MYO1D MYO6 MYOM3 MYORG MYPN MYRF NAAA NAB1 NACC2 NADK NADK2 NARF NAT9 NATD1 NBL1 NCAM1 NCAPD2 NCAPH NCF1 NCKAP1L NCOA4 NDE1 NDNF NDP NDRG1 NDRG2 NEBL NECAP2 NEK3 NES NEU4 NF1 NFAM1 NFASC NFATC1 NFE2L2 NFIX NFKBIB NHERF1 NHSL1 NID2 NINJ1 NIPA1 NIPAL4 NKAIN1 NKAIN2 NKAIN4 NKD2 NKX6-2 NMB NMI NOD1 NOL4L NOTCH1 NOTCH2 NOTCH3 NPAS1 NPC1 NPC2 NPNT NPR1 NPTXR NR2E1 NR4A2 NR4A3 NRARP NRAS NREP NRIP3 NRROS NRXN1 NT5DC2 NTN4 NTRK2 NTSR2 NUDCD2 NUDT12 NUMA1 NWD1 NXPE3 NXPE4 NXT2 OAT OGN OMG OMP ONECUT2 OPALIN OPLAH OTOF OTUD6B OTUD7B OTX1 P2RY13 P2RY6 P4HA3 PABIR2 PACRG PACS2 PADI2 PAK3 PAK4 PALD1 PALLD PALS1 PANK3 PAPSS1 PAPSS2 PARP3 PARP9 PARVA PARVB PAX6 PBXIP1 PC PCBP3 PCDH9 PCDHGC3 PCIF1 PCLAF PCOLCE PCSK6 PCYT1A PDE3A PDE5A PDE6D PDE8A PDGFC PDGFRA PDGFRB PDGFRL PDIA6 PDLIM2 PDLIM3 PDPN PDYN PEA15 PEAK1 PELI1 PER3 PERM1 PERP PEX2 PEX5L PEX7 PFKFB3 PGGHG PGM1 PGM2 PHACTR3 PHF21B PHGDH PHKG1 PHLDB1 PHLPP1 PHYHIPL PICALM PIERCE2 PIGA PIGQ PIK3R3 PIK3R6 PIM3 PIMREG PKD2 PKM PKNOX1 PKP4 PLA2G3 PLA2G4A PLA2G5 PLA2G7 PLAAT3 PLAT PLCB3 PLCB4 PLCD1 PLCG2 PLCL1 PLD1 PLD4 PLEK PLEKHA1 PLEKHB1 PLEKHG3 PLEKHH1 PLEKHH3 PLEKHO1 PLEKHO2 PLK3 PLK5 PLLP PLOD3 PLP1 PLP2 PLPP2 PLPP3 PLXNB1 PLXNB2 PLXNB3 PNP PNRC2 PODXL POLA2 POLE POLR3B PON2 PON3 POSTN POU3F1 POU3F2 PPARGC1A PPFIBP1 PPP1R14A PPP1R16B PPP1R1B PPP1R3C PPP1R3D PPP2R1B PPP2R3A PPP4R4 PRADC1 PRDM1 PRDX6 PREX2 PRIM1 PRIMA1 PRKAB1 PRKCQ PRKD1 PRKD3 PRKN PROCA1 PRODH PROKR2 PROM1 PROS1 PROSER2 PRR18 PRR5 PRR5L PRRG1 PRRX1 PRXL2A PSAT1 PSD2 PSMB8 PTBP1 PTGR2 PTGS1 PTK7 PTMS PTN PTPDC1 PTPN13 PTPN18 PTPN21 PTPN6 PTPRD PTPRE PTPRZ1 PUS7 PXDC1 PYCARD QKI RAB10 RAB21 RAB33A RAB33B RAB37 RAB3IL1 RAB5A RAB5C RAB7B RAC1 RAC2 RACGAP1 RAD54B RAI2 RALGDS RAP1A RAP2A RAP2C RAPGEF6 RARB RASGEF1B RASSF10 RASSF4 RBBP9 RBM3 RBM43 RCBTB1 RCN2 RDX RECK REEP3 RFFL RFX3 RFX4 RGCC RGS20 RGS5 RHEBL1 RHOA RHOBTB3 RHOG RHOQ RIDA RIN3 RLBP1 RLIG1 RNASET2 RND2 RNF122 RNF13 RNF138 RNF144B RNF150 RNF180 RNF182 RNF43 RNF5 RNGTT ROR1 ROR2 RPL35A RPL39 RPP25 RRAGD RRAS2 RSBN1L RTKN RTKN2 RXFP2 RXRG S100A1 S100A13 S100A16 S100B S1PR1 S1PR3 S1PR5 SALL1 SALL3 SAMD4B SAR1B SARAF SAT1 SBDS SBF1 SC5D SCARA3 SCARB1 SCARB2 SCCPDH SCD SCG3 SCNN1A SCP2 SCPEP1 SCRG1 SDC4 SDSL SEC14L2 SEC14L5 SECISBP2L SEL1L SELENBP1 SELENOF SELENOT SELPLG SEMA3D SEMA4B SEMA4D SEMA5A SEMA5B SEMA6A SEMA6C SEMA6D SERINC5 SERPIND1 SERPINE2 SERPINF1 SESN1 SFT2D2 SFXN1 SGCB SGCE SGK1 SGK2 SGO2 SGPL1 SH2D3C SH3BGRL2 SH3BP4 SH3GL3 SH3GLB1 SH3PXD2B SH3RF2 SHC4 SHISA3 SHISA4 SHISA8 SHISA9 SHISAL1 SIRT2 SIX5 SLAIN1 SLC12A2 SLC12A7 SLC12A9 SLC13A3 SLC13A5 SLC14A1 SLC16A3 SLC19A1 SLC1A2 SLC1A3 SLC1A4 SLC1A5 SLC22A23 SLC22A5 SLC22A8 SLC25A1 SLC25A18 SLC25A34 SLC25A45 SLC29A3 SLC2A4 SLC35A2 SLC35A5 SLC35B2 SLC35D1 SLC37A2 SLC39A1 SLC39A12 SLC43A2 SLC43A3 SLC44A1 SLC45A3 SLC4A4 SLC6A1 SLC6A11 SLC6A13 SLC6A8 SLC7A11 SLC7A2 SLC7A5 SLC9A8 SLC9D1 SLITRK2 SMAD5 SMAD7 SMAD9 SMARCA5 SMCO3 SMIM15 SMIM3 SMO SMOX SMPD2 SMPDL3B SMYD1 SNAP23 SNAPC1 SNN SNTA1 SNX1 SNX15 SNX18 SNX27 SNX3 SNX30 SNX5 SOD2 SOD3 SOX1 SOX10 SOX3 SOX8 SOX9 SP8 SPAG1 SPAG9 SPARC SPART SPC25 SPCS2 SPECC1 SPI1 SPIRE1 SPOCK3 SPP1 SPPL2A SPRED1 SPRY1 SPRY4 SPTLC1 SPTLC2 SPTSSA SQLE SREBF1 SREBF2 SRL SRPK3 SSPN SSR3 SST ST18 ST6GALNAC3 ST7L STAB1 STAM STARD13 STARD4 STARD8 STAT3 STAT5A STAT5B STAT6 STEAP3 STK17B STMN1 STMN4 STON2 STRAP STRN STX2 STXBP3 SUCLG2 SULF2 SUN2 SVEP1 SVIL SVIP SYCP3 SYDE1 SYDE2 SYF2 SYK SYPL1 SYT11 TAC3 TAF13 TAF9B TAGLN2 TALDO1 TANK TAP2 TBC1D10A TBC1D12 TBC1D19 TBC1D2B TBC1D4 TBCCD1 TBX18 TBX21 TBXAS1 TCF3 TCF4 TCF7L1 TEC TECTA TEDC1 TEP1 TESC TF TFCP2L1 TFDP2 TFEB TFPI TGFA TGFB3 TGFBI TGFBR2 TGM2 TGM4 TH THAP2 THBS2 THRSP THSD4 TIPE2 TJAP1 TK1 TLCD3A TLR4 TLR7 TM7SF2 TM7SF3 TMBIM1 TMBIM6 TMC4 TMC7 TMCC1 TMCC3 TMCO1 TMED5 TMED7 TMEFF2 TMEM100 TMEM108 TMEM117 TMEM123 TMEM128 TMEM132C TMEM141 TMEM144 TMEM163 TMEM165 TMEM170A TMEM176A TMEM176B TMEM184C TMEM222 TMEM229A TMEM278 TMEM33 TMEM47 TMEM59 TMEM63A TMEM97 TMEM98 TMEM9B TMOD3 TMPO TMSB10 TMTC2 TNC TNFAIP6 TNFAIP8 TNFRSF11A TNFRSF11B TNFRSF19 TNFRSF1A TNFRSF1B TNFRSF21 TNFSF12 TNR TNS3 TOB2 TOP2A TOR1AIP2 TP53INP2 TPM4 TPMT TPP1 TPPP TPRG1L TPRKB TPRN TPX2 TRAF4 TREM2 TRIB1 TRIL TRIM5 TRIM59 TRIM62 TRIM67 TRIP10 TRIP4 TRIP6 TRPM3 TRPM4 TRPS1 TRUB1 TSC22D4 TSPAN12 TSPAN15 TSPAN2 TSPAN3 TSPAN6 TSPAN7 TSSC4 TST TTC28 TTPA TTYH1 TTYH2 TTYH3 TUBB4A TUBB6 TULP3 TWF1 TXNIP TYMS TYROBP UACA UBA3 UBE2C UBE2H UBL3 UBQLN1 UGT8 UHRF1 UNC119B UNC5B UNC93B1 USH1G USP43 USP54 USP8 UST VAMP2 VAMP3 VAMP8 VASH1 VASH2 VAV1 VAV2 VCAM1 VCAN VCL VEGFA VEZF1 VHL VIM VIT VPS37A VRK2 VWF WAS WASHC2C WFIKKN2 WFS1 WIPF1 WIPI1 WNK1 WNT5A WNT7A WNT7B WSCD1 YAP1 YES1 YPEL2 ZCCHC24 ZDHHC14 ZDHHC15 ZDHHC9 ZEB1 ZFHX2 ZFP14 ZFP36L2 ZFYVE21 ZGRF1 ZIC1 ZIC4 ZNF217 ZNF219 ZNF276 ZNF286A ZNF385A ZNF449 ZNF488 ZNF641 ZNF664 ZNF703
Column: 13059_2021_2264_MOESM2_ESM.xlsx-GW_INDRA_qki-hgnc_symbol
Caption: a GeneWalk analysis using Pathway Commons (PC), which provided 5-fold fewer reaction statements (Fig. **2**)  Additional file 2. GeneWalk outputs using INDRA or PC as the knowledge bases for differentially expressed genes from the qki, JQ1 and IsoG contexts

Genes (1616): A2M AASS ABAT ABCA2 ABCA9 ABCB10 ABCC3 ABCD3 ABCD4 ABCE1 ABCG1 ABHD17B ABHD3 ABHD4 ABHD5 ABLIM1 ABLIM2 ABRACL ABTB2 ACAA2 ACAD11 ACADL ACADM ACBD5 ACKR3 ACOT1 ACOT11 ACOX1 ACSBG1 ACSF2 ACSL1 ACSL3 ACSL5 ACSL6 ACSS2 ACTA2 ADAM17 ADAM9 ADAMTS1 ADAMTS4 ADAMTS9 ADCY5 ADCYAP1R1 ADD3 ADGRA1 ADGRE1 ADGRE5 ADGRG1 ADGRG6 ADHFE1 ADI1 ADIPOR1 ADK ADM ADORA2A AFF1 AGBL2 AGL AGO3 AGPAT3 AGPAT4 AGPAT5 AGT AGTRAP AIF1L AIFM3 AIRIM AJUBA AK4 AKAP7 AKIRIN1 AKNA AKR1B15 AKT2 ALAS2 ALCAM ALDH1A1 ALDH1A3 ALDH1L1 ALDH2 ALDH3A2 ALDH5A1 ALDH6A1 ALOX5 ALPL ALS2CL ALX4 AMPD2 AMPD3 AMT ANGPT1 ANGPTL4 ANK3 ANKIB1 ANKRD13A ANKRD40 ANLN ANO1 ANO4 ANPEP ANTXR1 ANXA4 AP3M1 APBB1IP APLN APLP1 APOBEC1 APOBEC3B APOE APOLD1 AQP1 AQP4 ARB2A ARFIP1 ARHGAP23 ARHGAP29 ARHGAP45 ARHGEF10 ARHGEF19 ARHGEF6 ARL2BP ARL5A ARPC1B ARSB ARSG ARX ASAP3 ASL ASPA ASPG ASPM ASRGL1 ATAT1 ATF5 ATF7IP ATG3 ATG4A ATP10B ATP13A4 ATP1A2 ATP6V0A2 ATP8A1 AURKA AURKB AXIN2 AXL B3GALT5 BAALC BACE2 BAMBI BAZ1A BCAN BCAR1 BCAS1 BCHE BCL6B BCO2 BDH2 BDNF BET1 BFSP1 BGN BHLHE40 BID BKGD BLOC1S1 BMP4 BMP7 BNIP5 BOC BPGM BPNT1 BTBD17 BTG1 BUB1B C17orf58 C1QA C1QC C1QL1 C1QTNF1 C1QTNF5 C1R C1orf198 C22orf23 C2orf69 C3AR1 C3orf18 C4B C4orf33 C5orf63 CA12 CA2 CA5B CA8 CACNG5 CADM1 CANX CAPN2 CAPN6 CARD19 CARD9 CARHSP1 CARMIL1 CARNS1 CASKIN2 CASP7 CASP9 CASR CAT CAV1 CAV2 CBFA2T3 CCDC13 CCDC190 CCDC34 CCDC47 CCDC88C CCDC9 CCER2 CCNA2 CCND1 CCND2 CCNYL1 CCP110 CCR5 CD1D CD300A CD33 CD4 CD47 CD81 CD9 CDC20 CDC25B CDC42EP2 CDC42SE1 CDCA3 CDCA7 CDCA7L CDH19 CDH20 CDHR1 CDK1 CDK18 CDK5RAP2 CDK6 CDKN1A CDR2 CDT1 CDV3 CEBPD CELSR1 CEMIP CEMIP2 CENPA CENPE CENPF CEP164 CERS2 CFAP100 CFAP20 CFAP418 CHADL CHAF1B CHCHD3 CHMP1B CHMP5 CHN2 CHPT1 CHST3 CILK1 CIP2A CIRBP CKAP2L CLASP2 CLDN10 CLDN11 CLDN14 CLDN25 CLDND1 CLGN CLIC1 CLIC4 CLMN CLPTM1 CLU CMTM5 CMTM6 CNKSR3 CNN2 CNN3 CNP CNTFR COL11A2 COL13A1 COL15A1 COL18A1 COL19A1 COL1A2 COL20A1 COL23A1 COL27A1 COL28A1 COL3A1 COL4A1 COL4A2 COL4A4 COL4A5 COL4A6 COL5A2 COL5A3 COL6A2 COL6A3 COL7A1 COL9A1 COL9A3 COLEC12 COMMD6 COPZ2 CORIN CORT COTL1 CP CPED1 CPLX1 CPM CPNE8 CPOX CRIP2 CRKL CRLF3 CROT CRY1 CRYAB CRYBB1 CRYBG1 CSDC2 CSF1 CSF1R CSRP1 CST3 CTBP2 CTDSP2 CTNNA1 CTNNAL1 CTPS1 CTSC CTSF CTSK CTSO CTSZ CX3CR1 CXCR4 CYB5D2 CYBA CYBRD1 CYFIP1 CYP1B1 CYP20A1 CYP26B1 CYP2J2 CYP39A1 CYP51A1 CYP7B1 CYTH3 CYTH4 DAG1 DARS1 DAZAP2 DAZL DBNDD2 DBT DBX2 DCHS1 DCLK2 DCX DDAH1 DDAH2 DDO DDR1 DDR2 DECR2 DEGS1 DENND11 DENND2A DENND5A DEPDC1B DERA DGKB DHRS4 DIO3 DIP2A DISP3 DKK3 DLX1 DLX2 DMPK DNAAF9 DNAH5 DNAI1 DNAJC24 DNAJC3 DNM2 DOCK1 DOCK10 DOCK2 DPY19L3 DRAM2 DTX3L DUSP15 DUSP19 DUSP5 DUSP6 DUSP8 DYNC1I1 DYNLT3 E2F5 EBI3 ECHDC1 ECI1 ECT2 EDARADD EDN3 EDNRB EEF2K EEIG1 EFCAB14 EFEMP2 EFNB3 EGLN3 EHD1 EIF4EBP1 ELFN2 ELK3 ELOVL1 ELOVL2 ELOVL5 ELOVL6 ELOVL7 ELP4 EMC1 EMC3 EMC7 EMILIN1 EML1 EMP1 EMP2 EMP3 ENC1 ENGASE ENO1 ENOPH1 ENPP1 ENPP4 ENPP6 ENTPD1 ENTPD2 ENTPD5 EOMES EPAS1 EPB41L2 EPB41L4A EPB41L5 EPHB1 EPHX2 EPN2 EPS8 ERBB2 ERBB3 ERBIN ERMN ERMP1 ESPL1 ETFRF1 ETV4 ETV5 EVA1A EXOC3L4 FA2H FAABTP FABP5 FADS1 FADS2 FAM111A FAM13C FAM151A FAM181A FAM228B FAM234A FBLN2 FBLN5 FBN2 FBXO7 FCER1G FCGR2A FCGR2B FCGRT FDFT1 FERMT2 FERMT3 FGD2 FGFR1 FGFR3 FJX1 FKBP15 FMNL2 FMNL3 FMO5 FNDC10 FNTA FNTB FOLH1 FOSL2 FOXC1 FOXM1 FREM1 FRK FRMD7 FRMD8 FRMPD1 FRZB FUBP3 FYB1 FYN FZD1 FZD2 FZD7 GAB1 GABBR1 GABRA2 GABRG1 GADL1 GALNT13 GALNT16 GALNT6 GAMT GAREM2 GAS1 GAS2L3 GATM GBP6 GDF10 GFAP GGH GGTA1 GIPR GJA1 GJB2 GJB6 GJC2 GJC3 GLDC GLI1 GLI3 GLTP GLUD1 GM2A GNA12 GNA13 GNAL GNG12 GNG5 GNG7 GNPTAB GOLGA7 GOLIM4 GOLM1 GOLM2 GPAM GPATCH2 GPI GPLD1 GPM6B GPNMB GPR137C GPR155 GPR17 GPR34 GPR37 GPR62 GPR88 GPRC5B GPT GPT2 GRAMD2B GRAMD4 GRB14 GREB1 GRHPR GRID2 GRIN2C GRIP2 GRM2 GRN GSAP GSN GSPT1 GSTM3 GSTM5 GSTT1 GSTT2B GSTZ1 GTSE1 GYG1 GYPC H1-0 H3C3 HACD2 HACD3 HACL1 HADH HADHA HADHB HAPLN1 HAPLN2 HAUS2 HAUS4 HBB HBEGF HCLS1 HDHD2 HEATR5A HEPACAM HES1 HES5 HEYL HFE HGF HHIP HIBADH HIBCH HIC1 HIF3A HIP1R HIPK2 HK3 HMGB3 HMGCLL1 HMGCS1 HMGN1 HMGN2 HMMR HNRNPA0 HOOK3 HOPX HPGD HPGDS HPS5 HPSE HRK HSD11B1 HSD17B12 HSD17B4 HSDL2 HSPA2 HSPA5 HSPA8 HSPB3 HSPB6 HTR4 HTRA1 HTRA3 HUNK HUS1 ICA1 ID1 ID3 IDE IDH1 IDH2 IER2 IER3 IFI30 IFI35 IFITM2 IFITM3 IFT46 IGF1 IGF1R IGF2BP2 IGFBP2 IGFBP3 IGFBP4 IGFBPL1 IGSF1 IGSF9B IL10RB IL11RA IL17D IL17RD IL18 IL1RAP IL33 IL4R IL6R IL6ST INAVA INPP5K INPPL1 INSC INSIG1 IPMK IQGAP1 IRAK2 IRF1 IRF2BP2 IRF6 IRF8 ISCA2 ISLR ITGA7 ITGA8 ITGB1 ITGB5 ITGB8 ITIH3 ITM2A ITM2C ITPKB ITPR2 ITPR3 IVD JAM2 JAM3 JOSD2 JPT2 JUN KANK1 KAZN KCNC1 KCNE5 KCNJ2 KCNK6 KCNN3 KCP KCTD21 KCTD4 KCTD5 KDELR3 KIAA0040 KIAA0930 KIAA1191 KIAA1958 KIF14 KIF17 KIF18B KIF19 KIF1C KIF20B KIF22 KIF5B KIFC1 KIRREL1 KIRREL2 KLF15 KLHL2 KLHL25 KLHL4 KMT5A KNDC1 KNTC1 KRCC1 KREMEN1 KTN1 LAMA1 LAMA4 LAMB1 LAMC1 LAMC2 LAMP1 LAP3 LASP1 LCORL LDAF1 LDAH LDHA LDHB LDLRAP1 LEPR LEPROT LFNG LGALS1 LGI4 LGR5 LGR6 LIMA1 LIMS1 LIMS2 LIN7A LIX1 LLGL1 LMF1 LMNB1 LMX1A LONRF3 LOXL2 LPAR1 LPAR4 LPIN1 LPO LRATD2 LRIG1 LRP2BP LRP4 LRP5 LRRC10B LRRC57 LRRK1 LRRN1 LRRTM3 LSS LTBP3 LTBR LTC4S LUM LUZP2 LYL1 LYN MAF MAFB MAG MAGT1 MAL MAN1A1 MANEA MAP3K1 MAP4K4 MAP6D1 MAP7 MAPRE1 MATN4 MBP MCAM MCM2 MCM3 MCM5 MCM7 MCUR1 MDFIC MDK ME1 ME2 MECR MED22 MEF2C MEGF6 MEIS1 MELK MEOX1 METTL9 MFAP3L MFGE8 MFRP MFSD2A MGLL MGP MICAL1 MICALL1 MID1IP1 MIF4GD MINAR1 MIP MISO1 MITF MKI67 MLC1 MLF2 MMD2 MMGT1 MOB1A MOB3B MOBP MOG MOSPD2 MPDZ MPZL1 MR1 MRC1 MRC2 MROH1 MS4A15 MSRB2 MT1X MT2A MTCL2 MTHFD1 MTMR10 MTMR11 MTREX MXI1 MXRA8 MYBPC1 MYCL MYH1 MYH11 MYH14 MYH7 MYL4 MYLIP MYO10 MYO16 MYO1D MYO6 MYOM3 MYORG MYPN MYRF NAAA NAB1 NACC2 NADK NADK2 NARF NAT9 NATD1 NBL1 NCAM1 NCAPD2 NCAPH NCF1 NCKAP1L NCOA4 NDE1 NDNF NDP NDRG1 NDRG2 NEBL NECAP2 NEK3 NES NEU4 NF1 NFAM1 NFASC NFATC1 NFE2L2 NFIX NFKBIB NHERF1 NHSL1 NID2 NINJ1 NIPA1 NIPAL4 NKAIN1 NKAIN2 NKAIN4 NKD2 NMB NMI NOD1 NOL4L NOTCH1 NOTCH2 NOTCH3 NPAS1 NPC1 NPC2 NPNT NPR1 NPTXR NR2E1 NR4A2 NR4A3 NRARP NRAS NREP NRIP3 NRROS NT5DC2 NTN4 NTRK2 NUDCD2 NUDT12 NUMA1 NXPE3 NXPE4 NXT2 OAT OGN OMP ONECUT2 OPALIN OPLAH OTUD6B OTUD7B OTX1 P2RY13 P2RY6 P4HA3 PACRG PACS2 PADI2 PAK3 PAK4 PALD1 PALLD PALS1 PAPSS1 PAPSS2 PARP3 PARP9 PARVA PARVB PAX6 PBXIP1 PC PCBP3 PCDH9 PCDHGC3 PCIF1 PCLAF PCOLCE PCSK6 PCYT1A PDE3A PDE5A PDE6D PDE8A PDGFC PDGFRA PDGFRB PDIA6 PDLIM2 PDLIM3 PDPN PDYN PEA15 PEAK1 PELI1 PER3 PERM1 PERP PEX2 PEX5L PEX7 PFKFB3 PGGHG PGM1 PGM2 PHACTR3 PHGDH PHKG1 PHLDB1 PHLPP1 PHYHIPL PICALM PIERCE2 PIGA PIGQ PIK3R3 PIK3R6 PIM3 PIMREG PKD2 PKM PKNOX1 PKP4 PLA2G3 PLA2G4A PLA2G5 PLA2G7 PLAAT3 PLAT PLCB3 PLCB4 PLCD1 PLCG2 PLD1 PLD4 PLEK PLEKHA1 PLEKHB1 PLEKHH3 PLEKHO1 PLK3 PLK5 PLLP PLOD3 PLP1 PLP2 PLPP2 PLPP3 PLXNB1 PLXNB2 PLXNB3 PNP PNRC2 PODXL POLA2 POLE POLR3B PON2 PON3 POSTN POU3F1 POU3F2 PPARGC1A PPFIBP1 PPP1R14A PPP1R16B PPP1R1B PPP1R3C PPP1R3D PPP2R1B PPP2R3A PPP4R4 PRADC1 PRDM1 PRDX6 PREX2 PRIM1 PRIMA1 PRKAB1 PRKCQ PRKD1 PRKD3 PRKN PROCA1 PRODH PROKR2 PROM1 PROS1 PROSER2 PRR18 PRR5 PRR5L PRRX1 PRXL2A PSAT1 PSD2 PSMB8 PTBP1 PTGR2 PTGS1 PTK7 PTN PTPDC1 PTPN13 PTPN18 PTPN21 PTPN6 PTPRD PTPRE PTPRZ1 PUS7 PYCARD QKI RAB10 RAB21 RAB33A RAB33B RAB37 RAB3IL1 RAB5A RAB5C RAB7B RAC1 RAC2 RACGAP1 RAD54B RAI2 RALGDS RAP1A RAP2A RAP2C RAPGEF6 RARB RASGEF1B RASSF4 RBBP9 RBM3 RCBTB1 RCN2 RDX RECK REEP3 RFFL RFX3 RFX4 RGCC RGS20 RGS5 RHEBL1 RHOA RHOBTB3 RHOG RHOQ RIDA RIN3 RLBP1 RNASET2 RND2 RNF13 RNF138 RNF144B RNF150 RNF180 RNF182 RNF43 RNF5 RNGTT ROR1 ROR2 RPL35A RPL39 RPP25 RRAGD RRAS2 RTKN RTKN2 RXFP2 RXRG S100A1 S100A13 S100A16 S100B S1PR1 S1PR3 SALL1 SALL3 SAMD4B SAR1B SARAF SAT1 SBDS SBF1 SC5D SCARA3 SCARB1 SCARB2 SCCPDH SCD SCG3 SCNN1A SCP2 SCPEP1 SCRG1 SDC4 SDSL SEC14L2 SEC14L5 SECISBP2L SEL1L SELENBP1 SELENOF SELENOT SELPLG SEMA3D SEMA4B SEMA4D SEMA5A SEMA5B SEMA6A SEMA6C SEMA6D SERINC5 SERPIND1 SERPINE2 SERPINF1 SESN1 SFT2D2 SFXN1 SGCB SGCE SGK1 SGK2 SGO2 SGPL1 SH2D3C SH3BGRL2 SH3BP4 SH3GL3 SH3GLB1 SH3PXD2B SH3RF2 SHC4 SHISA3 SHISA4 SHISA8 SHISA9 SIRT2 SIX5 SLAIN1 SLC12A2 SLC12A7 SLC12A9 SLC13A3 SLC13A5 SLC14A1 SLC16A3 SLC19A1 SLC1A2 SLC1A3 SLC1A4 SLC1A5 SLC22A23 SLC22A5 SLC22A8 SLC25A1 SLC25A18 SLC25A34 SLC25A45 SLC29A3 SLC2A4 SLC35A2 SLC35A5 SLC35B2 SLC35D1 SLC37A2 SLC39A1 SLC39A12 SLC43A2 SLC44A1 SLC4A4 SLC6A1 SLC6A11 SLC6A13 SLC6A8 SLC7A11 SLC7A2 SLC7A5 SLC9A8 SLITRK2 SMAD5 SMAD7 SMAD9 SMARCA5 SMCO3 SMIM15 SMIM3 SMO SMOX SMPD2 SMPDL3B SMYD1 SNAP23 SNAPC1 SNN SNTA1 SNX1 SNX15 SNX18 SNX27 SNX3 SNX30 SNX5 SOD2 SOD3 SOX1 SOX10 SOX3 SOX8 SOX9 SP8 SPAG1 SPAG9 SPARC SPART SPC25 SPCS2 SPECC1 SPI1 SPIRE1 SPOCK3 SPP1 SPPL2A SPRED1 SPRY1 SPRY4 SPTLC1 SPTLC2 SPTSSA SQLE SREBF1 SREBF2 SRL SRPK3 SSPN SST ST18 ST6GALNAC3 STAB1 STAM STARD13 STARD4 STAT3 STAT5A STAT5B STAT6 STEAP3 STK17B STMN1 STMN4 STON2 STRAP STRN STX2 STXBP3 SUCLG2 SULF2 SUN2 SVIL SVIP SYCP3 SYDE1 SYF2 SYK SYPL1 SYT11 TAF13 TAF9B TAGLN2 TALDO1 TANK TAP2 TBC1D10A TBC1D12 TBC1D19 TBC1D2B TBC1D4 TBCCD1 TBX18 TBX21 TCF3 TCF4 TCF7L1 TEC TECTA TEDC1 TEP1 TESC TF TFCP2L1 TFDP2 TFEB TFPI TGFA TGFB3 TGFBI TGFBR2 TGM2 TGM4 TH THAP2 THBS2 THRSP THSD4 TIPE2 TJAP1 TK1 TLCD3A TLR4 TLR7 TM7SF2 TM7SF3 TMBIM1 TMBIM6 TMC4 TMC7 TMCC1 TMCC3 TMCO1 TMED5 TMED7 TMEFF2 TMEM100 TMEM117 TMEM123 TMEM128 TMEM132C TMEM141 TMEM144 TMEM163 TMEM165 TMEM170A TMEM184C TMEM229A TMEM278 TMEM33 TMEM47 TMEM59 TMEM63A TMEM97 TMEM98 TMEM9B TMOD3 TMSB10 TMTC2 TNC TNFAIP6 TNFAIP8 TNFRSF11A TNFRSF11B TNFRSF19 TNFRSF1A TNFRSF1B TNFRSF21 TNFSF12 TNS3 TOB2 TOP2A TP53INP2 TPM4 TPMT TPP1 TPPP TPRG1L TPRKB TPRN TPX2 TRAF4 TREM2 TRIB1 TRIL TRIM5 TRIM59 TRIM62 TRIM67 TRIP10 TRIP4 TRIP6 TRPM3 TRPM4 TRPS1 TRUB1 TSC22D4 TSPAN12 TSPAN15 TSPAN2 TSPAN3 TSPAN6 TSPAN7 TSSC4 TST TTC28 TTPA TTYH1 TTYH2 TTYH3 TUBB4A TUBB6 TULP3 TWF1 TXNIP TYMS TYROBP UACA UBA3 UBE2C UBE2H UBL3 UBQLN1 UGT8 UHRF1 UNC119B UNC5B UNC93B1 USH1G USP54 USP8 UST VAMP2 VAMP3 VAMP8 VASH1 VASH2 VAV1 VAV2 VCAM1 VCAN VCL VEGFA VEZF1 VHL VIM VIT VPS37A VRK2 VWF WAS WASHC2C WFIKKN2 WFS1 WIPF1 WIPI1 WNK1 WNT5A WNT7A WNT7B WSCD1 YAP1 YES1 YPEL2 ZCCHC24 ZDHHC14 ZDHHC15 ZDHHC9 ZEB1 ZFHX2 ZFP36L2 ZFYVE21 ZGRF1 ZIC1 ZIC4 ZNF217 ZNF219 ZNF276 ZNF286A ZNF385A ZNF449 ZNF488 ZNF641 ZNF664 ZNF703
Column: 13059_2021_2264_MOESM2_ESM.xlsx-GW_PC_qki-hgnc_symbol

Paper: PMC7852222 (part 1 of 2)
